Paper: PMC1794547
Gene lists read by software from the paper's tables and supplementary files (Rummagene). Names were converted to human gene symbols, whatever the organism studied; row order is not kept.

Column: gb-2006-7-9-r84-S2.xls-neuroblast_cortex-Gene_Symbol
Caption: validation of Affymetrix chip results, and Affymetrix chip quality parameters [39,45-49]. Additional data file **2**  Additional data file 2Genes that are differentially expressed in neuroblast versus cortex samples, in neuroblast versus favorable (F) and/or unfavorable (UF) neuroblastoma, and in favorable versus unfavorable neuroblastoma  Click here for file
Genes (142): ABLIM1 ADCY1 ADGRB3 AGAP1 AKR1C1 AKR1C2 ALCAM ANK2 APBA2 ARL4C ATP6V1G2 ATP9A AUTS2 BASP1 BCL2 C14orf132 CACNA2D3 CADM1 CAMTA1 CCND1 CD24 CD44 CDK19 CHGB CHRNA3 CLASP2 CLIP3 CNTNAP2 COG5 CRMP1 CSNK1E CYB561 DBH DCLK1 DCX DDC DOCK4 DPP6 DPYSL2 DPYSL4 DUSP8 ELAVL4 EVL EYA1 FAM163A FGF13 FOXO3 FXYD6 FYN GAL GAP43 GATA2 GATA3 GCH1 GREM1 GRIA2 INA INSM1 ISL1 KCNQ2 KIF5C KLF7 KMT2A KRT19 L1CAM LRRTM2 MAB21L1 MAB21L2 MAOA MAPT MYCBP2 MYT1 MYT1L NBEA NCAM1 NELL2 NLGN4X NMNAT2 NPY NSG1 NTRK1 PAK3 PARVA PBX3 PCLO PFKP PHOX2A PHOX2B PIK3R1 PLXNA1 PLXNC1 PMP22 PNMA2 PRKACB PRPH PTPRK RAB6B RAPGEF6 RBFOX1 RBFOX2 REEP1 RFTN1 RGS4 RGS5 RIMBP2 RIMS3 RPL41 RTN1 RUFY3 SATB1 SCG2 SCG5 SCN2A SCN3A SCN3B SEZ6L SFRP1 SLC18A1 SLC38A1 SLC6A2 SNAP25 SNAP91 SORL1 SOX11 SOX4 SPOCK1 SRGAP3 STAC STMN2 STMN4 SYNGR3 SYT11 TFAP2B TMEM151B TMOD1 TUBA1A TUBB2A TUBB2B TUBB3 ZEB1 ZMIZ1 ZNF710

Column: gb-2006-7-9-r84-S2.xls-neuroblast_NB-Gene_Symbol
Genes (522): A2M ABCF1 ACLY ACOT7 ACSL3 ACTA2 ACTB ACTN2 ACTR3 ADH5 AIF1 AIMP2 AK2 ALK AMPH AMZ2 ANXA1 AP3M2 APBB2 AQP1 ARHGAP15 ARHGDIB ARHGEF2 ARID5B ARPC2 ASCL1 ASNS ASPN ASS1 ATF3 ATIC ATP5F1E ATP5MF B2M BCL2 BCLAF1 BIRC5 BLCAP BLMH BZW1 C1QB C1QBP C1S C1orf54 C3 C6orf62 CALB1 CALCOCO2 CALD1 CALM1 CANT1 CAPZA2 CAPZB CAV1 CCL18 CCL19 CCL2 CCN1 CCN2 CCNB1 CCNG1 CCT3 CCT6A CD163 CD2 CD200 CD48 CD53 CD74 CD8A CD93 CDC123 CDC25A CDC42 CDC45 CDK14 CDK2AP1 CDK4 CDK5 CDK5R1 CELF2 CEP170 CETN3 CIAPIN1 CNOT7 CNOT9 CNP COA3 COCH COL4A1 COPS4 COPS6 COPS7A COPZ1 COQ9 CREG1 CRH CRISPLD2 CRK CSNK2B CSPG5 CSRP1 CSRP2 CTSB CTSC CTSH CTSK CUX2 CXCL9 CXCR4 CYCS DCTN5 DCTPP1 DDAH1 DDX1 DDX39A DDX3Y DDX5 DENR DEPP1 DGUOK DHX40 DNAJA1 DRG1 DSTN DYNC1I1 DYSF EEF1A1 EFEMP1 EIF2B3 EIF3I EIF3K EIF4B EIF6 EMG1 EMP1 ENO2 ENPP2 ENSA ERGIC3 F12 FABP5 FABP6 FAHD2A FAM3C FAM8A1 FCER1G FEN1 FEV FEZ1 FIBP FKBP1A FN1 FOS FOSB FOXC1 FUCA1 FXYD5 GABARAP GAPDH GCSH GDI2 GFRA2 GGCT GGCX GLOD4 GMPR2 GORASP2 GOT1 GPI GPNMB GTF3A H2AZ2 H3-3B HARS1 HAUS4 HAX1 HBB HCLS1 HDDC2 HLA-A HLA-B HLA-C HLA-DMA HLA-DMB HLA-DPA1 HLA-DPB1 HLA-DQB1 HLA-DRA HLA-DRB1 HLA-DRB4 HLA-DRB5 HLA-E HLA-F HLA-G HMGN4 HMOX1 HNRNPAB HNRNPC HSP90AB1 HSPA12A HSPA8 HTRA1 HTRA2 ICA1 ICAM2 IER3 IER5 IFI27 IFITM1 IFITM2 IFRD1 IGFBP3 IGFBP7 ILF2 IMP4 INHBA IPO5 IPO7 IRAG2 IRF8 ITGB1BP1 ITGB2 ITGB3BP ITM2A IVNS1ABP KARS1 KAT7 KCTD12 KDELR2 KDSR KIF21B KIF3C KLF10 KPNA2 KPNB1 KRAS LAPTM5 LARGE1 LGALS1 LGALS3BP LGMN LIPA LRPPRC LRRC59 LSM4 LSM5 LTBP2 LY86 MAOB MARCKS MATR3 MBNL1 MCM5 MCM6 MCM7 MEA1 MFF MFSD1 MGLL MGP MLX MMD MMP12 MMP9 MPC1 MPP3 MPV17 MRM2 MRPL22 MRPL3 MRPL48 MRPL9 MRPS33 MS4A4A MS4A6A MSRB1 MTARC1 MTCH2 MTHFD1 MTHFD2 MYG1 MYH11 MYLK NCAN NCBP2 NDUFA5 NDUFS3 NEFH NEFL NEFM NETO2 NFE2L1 NFIB NFU1 NME1 NME2 NNMT NPLOC4 NPM1 NPY NSF NTRK3 NUDT3 NUP88 NUP93 ODC1 OLA1 OLFM1 OLFML2B OPA1 ORC4 ORC5 OXA1L OXCT1 P2RX5 PAIP1 PASK PCLAF PCNA PDE4DIP PDGFC PDLIM1 PDLIM5 PECAM1 PGD PIK3R3 PIN4 PIP4K2B PLEK PLXDC1 PODXL POGK POLDIP2 POLR2J POP4 POP5 PPP2R2B PPT1 PRAME PRKAR1A PRKCA PRKCB PRMT5 PRPF40A PRPSAP1 PSMB3 PSMB6 PSMB9 PSMC2 PSMC5 PSMD12 PSMD4 PSME3 PTBP2 PTDSS1 PTGDS QKI RAB2A RAB40B RABEPK RABIF RAC2 RAD51C RAE1 RAN RANBP1 RAP1GDS1 RBBP8 RBM34 RCN2 REEP1 RFC3 RFK RGS1 RGS10 RGS7 RHEB RHOA RNASE6 RNASEH2A RNASET2 RNF11 RNF130 RNF138 RNF5 RPA2 RPL4 RPN2 RPRM RPS3 RPS4Y1 RPS6 RPS6KA2 RPS7 RRM2 RUNDC3A RUNDC3B RUNX1 SAE1 SAMM50 SAT1 SCNM1 SCP2 SELENOP SELL SERINC1 SERPINB6 SERPINF1 SET SF3A3 SFPQ SH2B3 SHMT2 SHQ1 SIX3 SLC1A1 SLC25A11 SLC25A5 SLC35B1 SLC4A1AP SLC5A6 SLC6A15 SLC7A6 SLIT1 SMARCD3 SMARCE1 SMC3 SMYD3 SNF8 SNU13 SOX11 SPARC SPARCL1 SPAST SPOP SRSF3 SSBP1 SST ST6GALNAC5 STAT1 STAT3 SUB1 SUCLA2 SULF1 SUMO1 SV2B SV2C SYNCRIP TAC3 TAF10 TAF7 TAF9 TAGLN TCTA TFDP1 TGFBI THBS2 THY1 TIMM17A TKT TM4SF1 TM9SF2 TMEFF1 TMEM14B TMEM176A TMEM176B TMEM255A TMX2 TNC TNFAIP1 TNFRSF21 TOP2A TOR1AIP1 TP53I3 TP53TG3 TPD52 TPI1 TPRKB TPX2 TRAPPC12 TRAPPC4 TRIAP1 TRIM22 TRIM37 TRIP13 TSC22D1 TSN TUBA1B TUBA1C TUBB TUBG1 TXNDC9 TXNL4A TYMS TYROBP UBD UBE2D2 UBE2E3 UBE2L3 UBE2N UFC1 UQCRC2 UTP18 VAMP4 VAMP8 VCAN VDAC3 VKORC1 VOPP1 VSNL1 VWF WIPF1 WWOX XPNPEP1 XRCC5 YWHAZ ZC3H15 ZFP36 ZMAT4 ZNF91 ZWINT

Column: gb-2006-7-9-r84-S2.xls-NB_F_NB_UF-Gene_Symbol
Genes (85): ADAP1 ALK ANKRD36B ASCL1 BCL2 BIRC5 C3 CALCA CALCB CALR CCL21 CCNB1 CCNB2 CD74 CDC20 CDC42BPA CDH15 CDKN3 CENPF CENPM CENPU CRH CYP1B1 DES DTL DUSP4 DYNC1I1 EFS ELAVL3 F12 FABP6 FKBP11 FOXM1 FZD2 GFRA2 GP1BB HK2 HMGB2 HSPA6 LMNA LMO3 MAGEA10 MAL MAP2K7 MAPRE3 MELK MET MMP9 MX1 MYCN NCAN NEFH NEFL NPY ODC1 OGDHL P2RX5 PDCD6 PHGDH PLIN4 PPP1R14B PRAME PTAFR PTTG1 RBM4 RCN1 RPS4Y1 RRM2 SAC3D1 SCN2B SERPINF1 SFTPC SH3GL3 SLC6A8 SOX15 SPP1 TCAP TCF15 TNFRSF10B TOP2A TTC39A TWIST1 TYMS U2AF1 YBX3

Column: gb-2006-7-9-r84-S2.xls-neuroblast_NB_F-Gene_Symbol
Genes (227): A2M ABCF1 ACLY ACSL3 ACTA2 ACTL6B ACTR3 ADH5 AKAP7 AMPH AMZ2 ANKRD46 ANXA1 ARHGDIB ARL4C ARPC2 ASPN ATF3 ATP6AP1 B2M BCL2 BCLAF1 BLCAP BLMH BZW1 C1QBP C6orf62 CALB1 CALD1 CAMK2B CAV1 CCL2 CCN1 CCT6A CD200 CD24 CD53 CD93 CDC42 CDK14 CEP170 COA3 COCH COL4A1 COPS6 COPZ1 CREG1 CRISPLD2 CRK CSNK2B CTSH CYCS DDAH1 DDX5 DNAJA1 DNAJC12 DRG1 EIF2B3 EIF3I EMP1 ENPP2 ENSA EPB41L3 EPHA5 ERGIC3 FABP6 FAM3C FAM8A1 FN1 FOS FUCA1 GABARAP GLOD4 GLS GMPR2 GNAI3 GORASP2 GOT1 GTF3A GUCA1A H2AZ2 H3-3B HARS1 HAT1 HAX1 HBB HCLS1 HDDC2 HLA-A HLA-B HLA-C HLA-DMA HLA-DPA1 HLA-DPB1 HLA-DRA HLA-DRB1 HLA-DRB4 HLA-E HLA-F HLA-G HMGN4 HSP90AB1 HSPA8 HTRA1 IFRD1 IGFBP7 ILF2 KDELR2 KIFAP3 KLF10 KPNA2 LAPTM5 LIPA LRPPRC LRRC59 LSM5 MARCKS MATR3 MC4R MCM6 MCM7 MFF MFSD1 MGP MMD MPV17 MRPL48 MRPL9 MTHFD2 MYLK NAV3 NDUFA5 NEFL NME1 NNMT NPY NUP88 OLA1 OLFM1 OPA1 OPHN1 OXCT1 PAIP1 PCNA PDE4DIP PDGFC PDLIM1 PDLIM5 PECAM1 PGD PIN4 PJA2 POGK PPT1 PRKCA PRKCB PSMA2 PSMD4 PTBP2 REEP1 RFK RGS1 RGS7 RHOA RHOQ RHOT1 RNF11 RNF138 RNF5 RPA2 RPRM RPS6KA2 RUNDC3B SAMM50 SAT1 SCD5 SEC63 SELENOP SERINC1 SERPINB6 SET SLC25A11 SLC35B1 SLC38A2 SLC6A2 SPARC SPARCL1 SPATS2L SPOP ST6GALNAC5 STAT3 STX12 SUCLA2 SULF1 SUMO1 SV2B SV2C TAF7 TAF9 TAGLN TCTA TGFBI TM4SF1 TM9SF2 TMEFF1 TMEM176A TMEM176B TMEM255A TMX4 TNFAIP1 TP53TG3 TRAPPC4 TRIM37 TTC19 TUBB TXNDC9 UBE2E3 UFC1 UQCRC2 VDAC3 VOPP1 VSNL1 VWF XRCC5 YWHAZ ZC3H15 ZNF91

Column: gb-2006-7-9-r84-S2.xls-neuroblast_NB_UF-Gene_Symbol
Genes (286): A2M ABCF1 ACLY ACTA2 ACTN2 AIF1 ALK AMZ2 ANXA1 AP3M2 APOD AQP1 ARHGAP15 ARHGDIA ARHGDIB ARHGEF2 ARPC2 ASCL1 ASS1 ATF3 ATIC B2M BCL11A BIRC5 BLCAP C1QB C1QBP C1S C3 C6orf62 CALCB CALD1 CAV1 CCL18 CCL19 CCL2 CCN1 CCN2 CCNB1 CCT6A CD163 CD53 CD74 CD93 CDC123 CDC25A CDC45 CDK5 CENPM CENPU CETN3 CNOT9 CNP COCH COL4A1 CREG1 CRH CSRP2 CTSC CTSH CUX2 CXCL9 CXCR4 CYCS DDX1 DDX39A DDX5 DHX40 DNAJA1 DTL DYNC1I1 DYSF EFEMP1 EIF2B3 ENO2 ENPP2 ENSA ERGIC3 F12 FABP6 FCER1G FEN1 FEV FEZ1 FIBP FKBP1A FN1 FOS FOSB FOXC1 FUCA1 FXYD5 GAPDH GFRA2 GGCT GOT1 GPI GTF3A H2AZ2 H3-3B HARS1 HAUS4 HAX1 HBB HCLS1 HDDC2 HLA-A HLA-B HLA-C HLA-DMA HLA-DMB HLA-DPA1 HLA-DPB1 HLA-DQB1 HLA-DRA HLA-DRB1 HLA-DRB4 HLA-E HLA-F HLA-G HSP90AB1 HSPA12A HSPA8 HTRA1 ICAM2 IER3 IER5 IFI27 IFITM2 IGFBP7 ILF2 IMP4 IPO5 IPO7 ITGB2 ITM2A IVNS1ABP KAT7 KDELR2 KIF21B KPNA2 KPNB1 LAPTM5 LARGE1 LGALS1 LMO3 LRPPRC LRRC59 LSM4 LY86 MAOB MCM6 MCM7 MGLL MGP MLX MMD MMP12 MMP9 MPC1 MPP3 MRPL3 MRPL9 MS4A6A MTARC1 MTCH2 MTHFD1 MTHFD2 MYCN NCAN NEFH NEFL NEFM NFE2L1 NHLH2 NME1 NME2 NNMT NPY NTRK3 NUDT3 NUP93 ODC1 OGDHL OLA1 OLFM1 OLFML2B P2RX5 PASK PCLAF PCNA PDLIM1 PECAM1 PIK3R3 PODXL POGK PPP2R2B PPT1 PRAME PRKCA PSMB3 PSMC5 PSME3 PTDSS1 PTGDS RABEPK RAC2 RAD51C RBBP8 RBM34 RFC3 RGS1 RGS10 RNASEH2A RNF130 RNF138 RPA2 RPL4 RPRM RPS3 RPS4Y1 RRM2 RUNDC3A SAMM50 SAT1 SCP2 SELENOP SERPINF1 SET SFPQ SH2B3 SHQ1 SIX3 SLC35B1 SLC6A15 SLIT1 SMYD3 SNF8 SOX11 SPARCL1 SRSF3 SST STAT3 SULF1 SUMO1 TAF10 TAGLN TGFBI THY1 TMEM176A TMEM176B TMX2 TNFRSF10B TNFRSF21 TOP2A TOR1AIP1 TP53I3 TP53TG3 TPD52 TPI1 TPX2 TRIAP1 TRIM22 TRIM37 TRIP13 TUBB TUBG1 TWIST1 TXNL4A TYMS TYROBP UBD UBE2N UQCRC2 UTP18 VAMP8 VCAN VDAC3 VOPP1 VSNL1 VWF ZC3H15 ZFP36 ZMAT4 ZNF91 ZWINT

Column: gb-2006-7-9-r84-S4.xls-Sheet1-neurogenesis_genes_that_are_expressed_in_neuroblasts_GO_0007399
Caption: quality and quantity measures, validation of Affymetrix chip results, and Affymetrix chip quality parameters [39,**4**]  Additional data file 4Genes of GO class neurogenesis and proneural genes that are expressed in neuroblast samples (> 36th percentile)  Click here for file
Genes (174): ACHE ADAM22 ADARB1 ADGRB1 ADGRG1 ADORA1 ADORA2A AGRN AHNAK ALDH3A2 ALK APBA2 APBB1 APLP1 APOE ARHGAP26 ARNT2 ATN1 AVIL BPTF CACNA1A CD9 CDK5RAP1 CDK5RAP3 CHD5 CHST8 CPNE6 CRMP1 CSGALNACT1 DBN1 DCLK1 DCTN1 DCX DLG4 DPYSL2 DPYSL3 DPYSL4 DRD2 DVL3 DYRK1A ECE2 EDNRB EFNB2 EFNB3 ELAVL3 ENC1 EPHB2 ERBB2 EVL FEZ2 FGF13 FGF17 FLNA GAP43 GAS7 GFRA3 GNAO1 GPI GPM6B GREM1 GRIN1 GSS GSTM3 GSTP1 HDAC7 HES1 HEY1 HPCAL4 INA INHA ITM2B JARID2 KCNQ2 L1CAM LARGE1 LHX5 LIMK1 LRCH4 LST1 MAFB MARK4 MBNL1 MBP MDK MEF2C METRN MT3 MTR MTSS1 NAB2 NAGLU NCKAP1 NCOA6 NDN NDUFV2 NEFH NEURL1 NINJ1 NNAT NOTCH2 NPTX1 NRCAM NRG1 NRP1 NRP2 NRXN1 NTRK1 NTRK3 OLFM1 OPHN1 PAFAH1B1 PAFAH1B3 PARD3 PAX5 PBX1 PBX3 PCDH1 PCDHA10 PCDHB11 PCDHB12 PCDHB13 PCDHB3 PCP4 PHGDH PHOX2B PICK1 PMP22 PNMA1 POU6F1 PPP2R5D PPT1 PRX PTN PTS RFNG RND1 RNF103 ROBO1 ROBO3 RTN4 S100A6 SEMA3B SEMA4A SEMA4C SEMA4D SEMA4F SEMA6A SEMA6B SEMA6C SEMA7A SERPINE2 SH3GL3 SHOX2 SIAH1 SLIT1 SLIT2 SLIT3 SMPD1 SNCA SOD1 SOX11 SPOCK1 SPOCK2 SPON2 TAGLN3 TFAP2B TPP1 TRAPPC4 TRIM3 UBA52 UBE3A UNC5C VEGFA WFS1

Column: gb-2006-7-9-r84-S4.xls-Sheet1-proneural_genes_see_reviews_7-11
Genes (85): ASCL1 BMP2 BMP4 BMP7 CDC25A CDH2 CDH6 CDKN1A CDKN1B CDKN2A CHRD CITED2 CNTF CREBBP DBH DLX2 DLX5 EBF3 EDN3 EIF4A2 FGF2 FGF3 FOXD3 GFAP HAND2 HES1 HES6 ID2 ISL1 ISL2 KAT2B LIF MAX MDM2 MNX1 MSX1 MSX2 MYC MYF5 MYOD1 MYOG MYT1 NEUROD1 NEUROD2 NEUROD6 NEUROG1 NEUROG2 NHLH1 NOG NOTCH1 NRP2 OCLN OLFM1 OLFM2 OLFM3 OLIG2 PAX3 PAX6 PAX7 PHOX2A PHOX2B POU4F1 RHOB SMAD1 SNAI1 SNAI2 SNAI3 SOX10 SOX9 STAT1 STAT3 TCF12 TCF3 TCF4 TFAP2A TWIST1 TWIST2 VSX2 WNT1 WNT3A WNT7B ZIC1 ZIC2 ZIC3 ZIC5

Column: gb-2006-7-9-r84-S4.xls-Sheet1-proneural_genes_expressed_in_neuroblasts
Genes (26): BMP7 CDC25A CDH2 CDKN1A CDKN1B DBH EIF4A2 HES1 ISL1 MAX MNX1 MYC MYOD1 MYT1 NOTCH1 NRP2 OLFM1 PHOX2A PHOX2B RHOB SMAD1 SOX10 STAT1 TCF12 TCF3 TCF4

Column: gb-2006-7-9-r84-S3.xls-nb_NB-18_genes
Caption: quality and quantity measures, validation of Affymetrix chip results, and Affymetrix chip quality parameters [**3**]  Additional data file 3Results of NBGS analysis of the genes that are differentially expressed between neuroblasts and (favorable and/or unfavorable) neuroblastomas (gene lists in Additional data file 1)  Click here for file
Genes (17): APOA1 APOE CARTPT CASP9 CYP11B1 DLK1 FGF9 IGF2 MT2A NUMA1 PAPSS2 PLAGL1 TCF4 TGFBR3 TH TLN2 WSB1

Column: gb-2006-7-9-r84-S3.xls-nb_NB-102_genes
Genes (100): ACTN2 ACTR3 AQP1 ASCL1 ATIC BCL2 BCLAF1 BIRC5 CAPZB CAV1 CCL2 CCNB1 CCNG1 CCT6A CD8A CDC25A CDC42 CDC45 CDK14 CDK4 CELF2 CUX2 CXCR4 DDX1 DDX39A DDX3Y DRG1 EEF1A1 FEN1 FN1 FUCA1 GABARAP GAPDH HLA-C HSP90AB1 HSPA8 IGFBP3 IGFBP7 INHBA KARS1 KIF3C MCM5 MCM7 MFF MGLL MMD MMP9 MTHFD1 MTHFD2 NEFM NFIB NME1 NME2 NPM1 ODC1 OLFM1 PCLAF PCNA PGD PRAME PRKCB PSMB6 PSMD4 PTDSS1 PTGDS RAB2A RABEPK RFC3 RFK RGS7 RHEB RHOA RPL4 RPLP0 RPS3 RPS4Y1 RPS6 RPS7 RUNX1 SAE1 SLC25A11 SMARCD3 SPARC SPOP SST STAT1 SUMO1 TFDP1 TGFBI THBS2 TKT TMEM176A TMEM176B TOP2A TPI1 TRIM22 TSC22D1 UBE2D2 UBE2L3 VCAN

Column: gb-2006-7-9-r84-S3.xls-nb_F-14_genes
Genes (13): APOA1 APOE CARTPT CYP11B1 DLK1 FGF9 IGF2 MT2A NUMA1 PAPSS2 PLAGL1 TGFBR3 WSB1

Column: gb-2006-7-9-r84-S3.xls-nb_F-43_genes
Genes (42): ACTR3 BCL2 BCLAF1 CAMK2B CAV1 CCL2 CCT6A CDC42 CDK14 DRG1 EPB41L3 EPHA5 FN1 FUCA1 GABARAP HLA-C HSP90AB1 HSPA8 IGFBP7 KIFAP3 MCM7 MFF MMD MTHFD2 NAV3 NME1 OLFM1 PCNA PGD PRKCB PSMD4 RFK RGS7 RHOA SCD5 SLC25A11 SPARC SPOP SUMO1 TGFBI TMEM176A TMEM176B

Column: gb-2006-7-9-r84-S3.xls-nb_UF-22_genes
Genes (20): ALDH3A2 APOA1 APOE CASP9 CHRNA7 CYP11B1 DBH DLK1 EPB41L4B FGF9 GCH1 GRIA2 IGF2 PAPSS2 PLAGL1 TCF4 TGFBR3 TH TLN2 WSB1

Column: gb-2006-7-9-r84-S3.xls-nb_UF-62_genes
Genes (60): ACTN2 AQP1 ASCL1 ATIC BIRC5 CAV1 CCL2 CCNB1 CCT6A CDC25A CDC45 CENPU CUX2 CXCR4 DDX1 DDX39A DTL FEN1 FN1 FUCA1 GAPDH HLA-C HSP90AB1 HSPA8 IGFBP7 LMO3 MCM7 MGLL MMD MMP9 MTHFD1 MTHFD2 MYCN NEFM NHLH2 NME1 NME2 ODC1 OLFM1 PCLAF PCNA PRAME PTDSS1 PTGDS RABEPK RFC3 RPL4 RPS3 RPS4Y1 SST SUMO1 TGFBI TMEM176A TMEM176B TNFRSF10B TOP2A TPI1 TRIM22 TWIST1 VCAN

Column: gb-2006-7-9-r84-S3.xls-F_UF-35_genes
Genes (34): ABCB1 ADCY1 ALCAM ALDH3A2 BCL2 BTBD3 CAMK2B CD44 CD9 CDC42 CNR1 DDC DLK1 EPB41L3 EPS15 GCH1 INPP1 KIFAP3 NRCAM NTRK1 PAM PIK3R1 PLXNC1 PMP22 PRKACB PRKCB RGS5 RGS7 SFRP1 SLC18A2 SOX4 TLN2 TOX3 ZFPM2

Column: gb-2006-7-9-r84-S3.xls-F_UF-25_genes
Genes (23): ASCL1 BCL2 BIRC5 CCNB1 CDC20 CDKN3 CENPU DTL DUSP4 FZD2 HK2 LMO3 MAL MMP9 MYCN ODC1 PHGDH PRAME RCN1 RPS4Y1 TNFRSF10B TOP2A TWIST1

Column: gb-2006-7-9-r84.nxml--Transcription_factor_GO_0003700
Caption: two tumor types with published prognostic gene lists. We found that 25 of the 19**4**  Genes that are differentially expressed in favorable vs. unfavorable neuroblastomaFABP6NEFLNPYneuroblast < unfavorable NBALKASCL1BIRC5C22orf18C3CALCBCCNB1CD74CRHCSPG3DNCI1DTLF12GFRA2IGHG3IGHMIGKCIGLC21MGC27165MLF1IPMMP9MYCNODC1OGDHLP2RX5PRAMERPS4Y1SERPINF1TNFRSF10BTOP2ATWIST1TYMSXAGE1neuroblast > favorable NB, neuroblast < unfavorable NBIGLJ3neuroblast > favorable NBRNU2neuroblast > favorable NB, neuroblast > unfavorable NBLOC492304
Genes (26): ATF3 CNOT7 CUX2 ETV6 FOXC1 HCLS1 IRF8 KLF10 KMT2A MLX NFE2L1 NFIB NME2 NR0B1 RORA RUNX1 SIX3 STAT1 STAT3 TAF10 TAF7 TFAP2B TFDP1 TRIM22 TSC22D1 ZNF91

Column: gb-2006-7-9-r84.nxml--Apoptosis_GO_0006915
Genes (22): ALK APBB2 APOE ASCL1 CDK5R1 FEZ1 GPI GREM1 INHBA LARGE1 MBNL1 NEFH NTRK3 OLFM1 PPT1 SERPINF1 SIX3 SLIT1 SOX11 STAT3 TFAP2B TRAPPC4

Column: gb-2006-7-9-r84.nxml--Unnamed_5
Genes (27): APOE BCL2 BCLAF1 BIRC5 CCL2 CD2 CD74 CIAPIN1 CRIPTO CYCS HTRA2 IER3 IGFBP3 INHBA ITGB2 ITGB3BP LGALS1 LY86 OPA1 PLAGL1 PRKCA RNF130 SCARB1 STAT1 SULF1 TNFRSF21 TUBB

Column: gb-2006-7-9-r84.nxml--Favorable_NB_unfavorable_NB
Genes (36): AKAP7 ALDH3A2 ARL4C ASPN BCL2 CACNA2D3 CALB1 CAMK2B CD24 CDC42 DDAH1 DLC1 DLK1 EPB41L3 EYA1 GCH1 HBA2 HBG1 HBG2 KIFAP3 OPHN1 PDLIM5 PPAN PRKCB PTPRD PTPRK REEP1 RGS7 RNF11 SLC18A1 SPATS2L ST6GALNAC5 SV2C TFAP2B TLN2 TMEM255A

Column: gb-2006-7-9-r84.nxml--NBGS_1
Genes (30): ALK ASCL1 BIRC5 C3 CALCB CCNB1 CD74 CENPM CENPU CRH DTL DYNC1I1 F12 FABP6 GFRA2 MMP9 MYCN NCAN NEFL NPY ODC1 OGDHL P2RX5 PRAME RPS4Y1 SERPINF1 TNFRSF10B TOP2A TWIST1 TYMS
